Paper: PMC9724515
Gene lists read by software from the paper's tables and supplementary files (Rummagene). Names were converted to human gene symbols, whatever the organism studied; row order is not kept.

Column: WJCC-10-12089.pdf-5-Table_3_The_results_of_the_univariate_Cox_regression_analysis
Genes (19): GCSH, CDKN2A, MTF1, DLD, LIAS, PDHB, DLST, GLS, DLAT, LIPT2, LIPT1, FDX1, SLC31A1, ATP7B, NLRP3, DBT, NFE2L2, ATP7A, PDHA1
